Paper: PMC4924842
Source: Rummagene, which extracts columns of genes from supplementary tables. Genes are given as human symbols even where the study used another organism, and not in the table's order.

Column: pone.0157681.s003.doc-0-Unnamed_0; pone.0157681.s004.doc-0-Unnamed_0
Caption: Size discrimination result.(DOC)  Click here for additional data file
Genes (9): CDKN2D, EXOSC1, EXOSC10, EXOSC2, EXOSC6, EXOSC8, EXOSC9, MRPL28, TPPP3

Column: pone.0157681.s001.doc-0-Unnamed_0
Caption: Nodule identification results of three pseudo-haptic techniques.(DOC)  Click here for additional data file
Genes (6): EXOSC1, EXOSC10, EXOSC2, EXOSC6, EXOSC8, EXOSC9
